Paper: PMC6739105 (part 3 of 20)
Gene lists read by software from the paper's tables and supplementary files (Rummagene). Names were converted to human gene symbols, whatever the organism studied; row order is not kept.

Column: aau4139_Table_S2.xlsx-CMCFinalOut-Unnamed_47
Caption: Table S2
Genes (2207): AAMP, AAR2, ABCA3, ABCA5, ABCB7, ABCD2, ABCD3, ABCD4, ABHD13, ABHD2, ABI1, ABI2, ABT1, ACAA2, ACADSB, ACAP3, ACBD3, ACBD7, ACOX1, ACP1, ACP2, ACSL6, ACTG1, ACTR1A, ACVR1B, ACYP2, ADAMTS10, ADAMTS4, ADAMTS9, ADCY5, ADCY6, ADCY7, ADD3, ADGRB2, ADGRL3, ADGRV1, ADO, ADRM1, AEN, AFDN, AFF1, AFG2A, AGAP1, AGAP3, AGPAT5, AGRN, AGT, AGTRAP, AHCTF1, AHCYL1, AHCYL2, AHNAK, AIDA, AIF1, AIFM3, AIMP1, AK5, AK9, AKAP1, AKAP5, AKAP6, AKIP1, AKR7A3, ALDH1A1, ALDH1A3, ALDH4A1, ALDOA, ALG12, ALG2, ALKBH2, ALKBH8, AMER2, AMFR, AMIGO1, ANAPC16, ANGEL2, ANGPTL4, ANKRD11, ANKRD13D, ANKRD17, ANKRD35, ANKRD40, ANKRD45, ANKRD49, ANKRD52, ANKRD6, ANKS1B, ANKS6, ANKZF1, ANO5, ANP32E, ANTXR1, ANXA1, ANXA2, ANXA6, ANXA7, AP1G1, AP1G2, AP2M1, AP3B1, APBB2, APC, APC2, APH1A, API5, APLN, APOD, AQP4, ARAP1, ARF4, ARFGAP3, ARHGAP20, ARHGAP26, ARHGAP35, ARHGAP39, ARHGAP42, ARHGEF25, ARHGEF28, ARHGEF3, ARHGEF37, ARHGEF4, ARHGEF9, ARID5B, ARIH1, ARIH2, ARK2N, ARL14EP, ARL15, ARL2, ARL5A, ARL5B, ARL6IP5, ARLN, ARMC2, ARMC9, ARNT2, ARPC2, ARRB1, ASAP1, ASB8, ASPHD1, ASPNAT, ASRGL1, ASTN2, ASXL1, ATAD1, ATAD2, ATCAY, ATF4, ATF7, ATG13, ATG3, ATG4C, ATG9A, ATL1, ATMIN, ATP13A3, ATP1A1, ATP2A2, ATP5F1A, ATP5MC3, ATP5ME, ATP5MF, ATP5MG, ATP5MJ, ATP5MK, ATP5PF, ATP5PO, ATP6AP2, ATP6V0D1, ATP6V1B2, ATP6V1C1, ATP6V1G1, ATP6V1G2, ATR, ATRAID, ATXN1, ATXN1L, ATXN7, AUH, AZIN1, B3GALNT1, B3GALNT2, B3GALT1, B4GALNT1, B4GALT6, BACE1, BAIAP2, BAP1, BARD1, BAZ1A, BBS1, BBS7, BCAR3, BCCIP, BCOR, BDH2, BEGAIN, BEND4, BEX1, BEX3, BIVM, BLM, BLOC1S1, BMERB1, BMI1, BMPR2, BNIP3, BOLA3, BPGM, BRAF, BRI3, BROX, BRSK1, BSG, BSN, BTBD3, BTBD6, BTBD9, BTF3, BUB3, C10orf90, C11orf87, C14orf132, C19orf81, C1QL3, C1QTNF4, C1R, C1S, C1orf216, C21orf91, C2CD3, C2orf68, C2orf72, C2orf80, C3orf38, C3orf70, C3orf80, C8orf34, CABLES1, CACNA1E, CACNA1H, CACNB2, CACNB4, CADM2, CADM3, CADPS, CALCOCO2, CALM1, CALM2, CALM3, CALU, CAMK2N1, CAMK4, CAMLG, CANX, CAPN2, CAPS2, CAPZA1, CAPZA2, CARHSP1, CARNMT1, CARNS1, CARS2, CASKIN2, CASP3, CASP4, CBR4, CBX6, CCAR2, CCBE1, CCDC107, CCDC117, CCDC159, CCDC25, CCDC43, CCDC85B, CCM2, CCNL2, CCNYL1, CCSER1, CCT2, CCT7, CD109, CD2AP, CD2BP2, CD34, CD47, CDC123, CDC40, CDC42BPB, CDC42EP3, CDC73, CDH8, CDK19, CDK5, CDK5R1, CDKN2AIP, CDYL2, CEBPD, CEBPG, CELF5, CEND1, CEP112, CEP164, CEP290, CEP295, CEP78, CERS2, CFAP221, CFAP418, CFAP44, CFAP53, CFDP1, CFI, CFL2, CGGBP1, CGNL1, CGREF1, CHAMP1, CHCHD7, CHD2, CHD4, CHD9, CHN1, CHP1, CHRM1, CHRM3, CHRNA7, CHRNB2, CHST1, CHST11, CHST15, CHST6, CISD1, CITED2, CKAP5, CKB, CKMT1A, CKMT1B, CLASP2, CLIC4, CLIP1, CLN8, CLOCK, CLPB, CLSTN1, CLTB, CLTC, CMPK2, CMTM4, CMTR2, CNBP, CNIH2, CNIH3, CNKSR3, CNOT1, CNOT12, CNOT6L, CNTN2, CNTNAP2, COA5, COG1, COG6, COL5A2, COLEC12, COMMD3, COMMD7, COP1, COPA, COPRS, COPS2, COPS4, COPS8, COQ4, CORT, COX14, COX17, COX18, COX5A, COX5B, COX6B1, COX6C, COXFA4, CPEB1, CPEB2, CPLANE1, CPLX1, CPNE2, CPNE4, CPNE8, CPSF7, CPTP, CRACDL, CREB3L2, CREG2, CRHR1, CRK, CSGALNACT2, CSMD3, CSNK1G1, CSPG4, CSTB, CSTF3, CTNNB1, CTNND2, CTSF, CTSL, CTXN3, CUEDC1, CUL5, CWF19L2, CXADR, CXXC5, CYB5R2, CYC1, CYCS, CYGB, CYP7B1, CYRIA, CYYR1, DACT3, DAG1, DAP3, DAPK1, DBI, DCAF12L2, DCK, DCP2, DCTN2, DCTN4, DCTN5, DCTPP1, DCUN1D2, DDAH1, DDB1, DDI2, DDIT3, DDIT4, DDN, DDRGK1, DDX27, DDX31, DDX3X, DDX42, DEAF1, DEDD, DEDD2, DEGS1, DEK, DENND11, DENND4A, DENND4B, DENND5B, DENND6B, DERL1, DFFA, DGKZ, DGLUCY, DHRS3, DIAPH2, DIPK1A, DIPK1B, DIRAS1, DIRAS2, DIXDC1, DLGAP2, DLL1, DMD, DNAH14, DNAJA4, DNAJB14, DNAJB4, DNAJC19, DNAJC21, DNAJC24, DNAJC7, DNMT1, DNMT3A, DOC2A, DOCK5, DOK4, DOK6, DOLK, DONSON, DOP1B, DPM3, DPP3, DPP4, DPY19L3, DRG1, DROSHA, DSCAM, DSEL, DTYMK, DUSP2, DUSP6, DUSP7, DUSP8, DVL3, DYM, DYNC1I1, DYNC1LI1, DYNC2LI1, DYNLT2B, DYRK3, E2F6, EAF1, ECD, ECI1, ECPAS, EDC3, EDIL3, EDNRB, EEF1A1, EEF2, EFNA1, EGFL7, EGLN1, EHMT2, EID1, EID2B, EIF1, EIF1AX, EIF2S1, EIF3H, EIF3K, EIF3M, EIF4A2, EIF4E, EIF4E2, EIF4ENIF1, EIF4G2, EIF5A2, EIF5B, EIF6, ELAPOR2, ELAVL3, ELAVL4, ELFN2, ELOVL6, EMC10, EMCN, EML5, EMSY, ENAH, ENDOD1, ENHO, ENKUR, ENSA, ENTPD3, ENTPD4, ENTPD6, EP400, EPB41, EPB41L5, EPHA10, EPHA5, EPM2AIP1, EPS8, ERBB4, ERC2, ERCC5, ERG28, ERLIN2, ERVMER34-1, ESCO1, ESD, ESRRG, EVI5L, EXOC6, EXTL2, EZH1, F3, FAABTP, FAAH, FADS3, FAF1, FAIM2, FAM110B, FAM120C, FAM13A, FAM161A, FAM162B, FAM167A, FAM168B, FAM169A, FAM181B, FAM217B, FAM219B, FAM53B, FAM81A, FAN1, FANCB, FAR1, FARP1, FARSA, FASTK, FASTKD3, FAT3, FAU, FAXC, FBLN2, FBN1, FBRS, FBXL16, FBXL17, FBXO33, FBXO45, FBXW5, FCHO1, FDPS, FEM1B, FEM1C, FEZ1, FFAR4, FHL2, FITM2, FKBP2, FLAD1, FLOT1, FLRT3, FMN1, FMNL3, FNDC5, FNIP1, FOXG1, FOXJ3, FOXO1, FOXO4, FOXQ1, FREM3, FRZB, FSTL1, FTH1, FTO, FUBP1, FUCA1, FXR1, FXR2, FYRD1, FZD4, G0S2, G6PC3, GABARAP, GABBR2, GABRA2, GABRA5, GABRB1, GABRB2, GABRB3, GABRD, GADD45G, GADD45GIP1, GALK2, GALNT10, GALNT11, GAN, GAP43, GAREM1, GAREM2, GAS2L1, GAS6, GATAD1, GATD1, GBP2, GCNT4, GCSH, GDAP2, GDF11, GDI1, GEM, GET1, GET3, GFM1, GFOD1, GHDC, GHITM, GIGYF1, GJB1, GK5, GLO1, GLOD4, GLRA3, GLRX, GLTP, GM2A, GMEB1, GMPS, GNB2, GNG2, GNG3, GOLGA4, GOLGA7, GOLGA7B, GOLIM4, GOLM1, GOLM2, GPATCH8, GPBP1L1, GPR137, GPR137C, GPR155, GPR176, GPR34, GPR37L1, GPR61, GPRASP2, GPRIN3, GPS1, GPX1, GRAMD2A, GRAMD2B, GRB2, GRID2, GRIK1, GRIN2A, GRIN2C, GRIN3A, GRINA, GRIP1, GRK6, GRM8, GSPT2, GSTA4, GSTM1, GSTO1, GTF2A1, GTF2A2, GTF2F2, GTF2H1, GTF3C4, GTF3C6, GUCD1, GUK1, GVQW3, GZF1, H2AZ1, H2BC11, H2BC12, H2BC15, H2BC21, H2BC4, H2BC5, H3-3A, H3-3B, H3C4, H4C3, HAX1, HCN1, HCN4, HDAC11, HDX, HECTD2, HECW2, HELZ, HENMT1, HES4, HEXIM1, HGS, HGSNAT, HHIPL1, HIGD1A, HIGD2A, HIKESHI, HINT1, HINT2, HIP1, HIPK1, HLA-B, HLA-DRA, HMCES, HMGB2, HMGN2, HMGN5, HNRNPA0, HNRNPF, HNRNPK, HNRNPLL, HNRNPU, HOOK3, HPCA, HPS3, HPSE2, HR, HRH1, HS2ST1, HS3ST5, HS6ST1, HSBP1, HSD11B1, HSPA12A, HSPA13, HSPA14, HSPA1A, HSPA2, HSPA4L, HSPA8, HSPB8, HTR1A, HTR3B, HTR7, HTRA1, IARS1, IBA57, ICE1, IDH1, IDH3A, IER5, IFI27L1, IFITM10, IFT172, IFT70B, IGF2, IGFL4, IGIP, IGSF8, IL17D, IL1RAPL2, IL34, ILK, IMMT, IMP3, IMP4, IMPDH2, INCENP, INF2, INKA2, INPP5D, INPP5F, INPP5K, INPPL1, INSIG2, INSYN1, INTS6L, INTU, IP6K1, IPO7, IQSEC1, IRF2BP2, IRGQ, IRS1, ISCU, ITFG1, ITGB1, ITPKA, ITSN1, JAKMIP2, JAKMIP3, JAM2, JAM3, JAZF1, JMY, JPH3, JRK, JTB, JUP, KALRN, KAT6B, KAT7, KBTBD11, KBTBD2, KBTBD3, KBTBD6, KCNA2, KCNA3, KCNA4, KCNC2, KCND2, KCNF1, KCNG3, KCNH3, KCNH5, KCNH8, KCNIP1, KCNJ10, KCNJ12, KCNJ16, KCNJ2, KCNJ4, KCNJ6, KCNJ9, KCNK1, KCNK12, KCNMB4, KCNQ5, KCNS2, KCNV1, KCTD1, KCTD13, KCTD16, KCTD2, KCTD4, KCTD7, KDM1B, KDM2A, KDM3B, KHDC4, KIAA0513, KIF21A, KIF26B, KIF3A, KIF5A, KIFBP, KIFC3, KLC1, KLC2, KLF10, KLF12, KLF13, KLHL11, KLHL12, KLHL15, KLHL21, KLHL28, KLHL36, KLHL9, KLK7, KMT2D, KPNA5, KRT10, KYAT1, L1CAM, L3MBTL1, LAGE3, LAMC1, LAMP1, LANCL2, LARGE1, LARP1, LCA5, LCMT1, LCMT2, LCOR, LDB2, LDOC1, LEMD2, LEMD3, LENG8, LGR4, LHFPL6, LIG4, LIMD2, LIN7C, LITAF, LLPH, LMBR1L, LMBRD1, LMBRD2, LMO2, LMTK1, LMTK2, LOC730098, LONRF1, LONRF3, LOXHD1, LPL, LRATD1, LRBA, LRFN1, LRFN4, LRFN5, LRIG2, LRP10, LRP3, LRRC14, LRRC2, LRRC20, LRRC28, LRRC47, LRRC49, LRRC55, LRRC8B, LRRC8D, LRRTM2, LRRTM3, LRRTM4, LRTM3, LSAMP, LSM1, LSM2, LSM3, LTN1, LY6H, LYPD6, LYRM7, LZIC, LZTFL1, MAF, MAFG, MAGED1, MAGEE1, MAGEF1, MAGEH1, MAK16, MAN1A2, MAN1B1, MAN2A2, MANEA, MAOA, MAP2K1, MAP2K5, MAP3K10, MAP3K11, MAP3K2, MAP4K2, MAP6D1, MAP7, MAP9, MAPDA, MAPK10, MAPK14, MAPK8IP3, MAPT, MARCHF5, MARCHF9, MARS1, MATCAP2, MATN2, MBIP, MBLAC1, MBNL2, MBOAT2, MBTPS1, MCCC2, MCFD2, MCHR1, MCL1, MCRIP1, MDH2, MECP2, MED1, MED12L, MED27, MEGF11, MESP1, METAP1D, METTL9, MEX3B, MFF, MFN1, MGA, MGST3, MIA3, MICAL2, MICAL3, MICOS10, MICU3, MIDEAS, MIER1, MIER3, MIGA1, MINDY3, MIOS, MIPOL1, MITF, MKRN1, MLLT11, MMP17, MMP24, MMS19, MMUT, MN1, MOAP1, MOB2, MOG, MON1A, MORC2, MORF4L1, MPDU1, MRFAP1L1, MRPL11, MRPL33, MRPL40, MRPL41, MRPL57, MRPL58, MRPL9, MRPS11, MRPS16, MRPS17, MRPS23, MRPS5, MRPS7, MRTFB, MSANTD4, MSN, MSRB2, MT1E, MTCL1, MTDH, MTLN, MTM1, MTMR10, MTMR6, MTOR, MTRR, MTURN, MVD, MYADM, MYBBP1A, MYL6B, MYO5C, MYORG, MYRF, MYRIP, MYT1L, MZT1, N4BP2L2, N4BP3, NAA30, NAA35, NAA38, NAB2, NABP2, NACA, NACC1, NACC2, NAGK, NAP1L1, NAP1L2, NAP1L4, NAP1L5, NAPB, NAPG, NARS1, NBDY, NCBP1, NCEH1, NCOR1, NCR3LG1, NCSTN, NDEL1, NDRG2, NDST2, NDST3, NDUFA5, NDUFAF3, NDUFAF6, NDUFAF8, NDUFB1, NDUFB5, NDUFB6, NDUFB8, NDUFB9, NDUFC2, NDUFS6, NDUFV1, NECAB1, NEGR1, NEK10, NELFE, NELL1, NELL2, NEU3, NEUROD6, NF1, NFASC, NFATC2IP, NGB, NGDN, NHLRC3, NHSL1, NHSL2, NHSL3, NICOL1, NIFK, NIPA2, NIPAL4, NKAIN3, NKAPD1, NKRF, NLGN1, NLGN3, NME2, NMNAT1, NMNAT2, NMT2, NOC2L, NOCT, NOL7, NOL9, NONO, NOTCH1, NOTCH2, NPAS2, NPAT, NPM1, NPM2, NPR2, NPTX1, NPTX2, NPTXR, NPY1R, NQO1, NR1H2, NR2C2, NR2F1, NR4A2, NRAS, NRBF2, NRG3, NRGN, NRXN1, NSD1, NSD3, NSG1, NSG2, NSL1, NSMCE1, NSMF, NT5C3B, NTRK2, NUDT11, NUDT14, NUDT21, NUDT22, NUDT4, NUMA1, NUP54, NUP98, NUS1, NUTF2, NYNRIN, OCRL, OGDHL, OGFOD3, OGT, OLFML2B, OLIG1, OPALIN, OPCML, OSBPL1A, OST4, OTUB1, OTUD1, OVCH1, OXR1, P2RY1, P4HB, PABIR1, PABIR2, PACS2, PACSIN1, PAIP1, PAK2, PAN2, PANK4, PAQR3, PAQR4, PAQR6, PARK7, PARL, PARM1, PARP1, PARP8, PBX1, PBX3, PBXIP1, PC, PCBD1, PCBP1, PCCA, PCDH1, PCDH15, PCDH7, PCDH9, PCDHGC3, PCDHGC5, PCF11, PCGF3, PCGF5, PCLO, PCMTD1, PCMTD2, PCNX3, PCOLCE2, PCP4L1, PCSK1, PCYOX1, PCYT1A, PDCD11, PDCD4, PDCD6, PDE7B, PDGFA, PDIA3, PDIK1L, PDLIM5, PDP2, PDZD8, PDZRN4, PEA15, PEAK1, PEF1, PEG10, PELI1, PEMT, PEX14, PEX16, PEX19, PEX2, PFDN2, PFKFB2, PFKM, PGAM5, PGAP1, PGAP3, PGGT1B, PGRMC2, PHAX, PHB1, PHB2, PHC2, PHC3, PHF11, PHYHD1, PI4K2A, PI4KA, PI4KB, PIAS3, PID1, PIK3R1, PIN1, PIP4K2C, PIP4P2, PIP5K1A, PITPNA, PITPNB, PITPNC1, PJA2, PKIA, PKNOX2, PLA2G6, PLAA, PLAG1, PLCL2, PLEKHF2, PLPBP, PLPP3, PLPP5, PLS3, PLXNA4, PLXNB1, PLXNC1, PM20D2, PMP2, PNMA3, PNMA8B, PNOC, PNPLA8, PNRC1, POLE3, POLR2A, POLR2K, POLR3C, POMP, POU2F1, POU3F2, POU3F3, PPA2, PPARA, PPARGC1B, PPFIA4, PPIA, PPIG, PPIP5K1, PPIP5K2, PPM1K, PPME1, PPP1CC, PPP1R11, PPP1R14A, PPP1R14C, PPP1R15B, PPP1R21, PPP1R26, PPP1R8, PPP2R2A, PPP3CA, PPP4R2, PRDM16, PRDX2, PRDX3, PRELID2, PRELP, PRKAA1, PRKAA2, PRKACB, PRKAR1B, PRKCA, PRKDC, PRKX, PRMT2, PRMT9, PRNP, PRPF18, PRPF38A, PRPF39, PRPF40A, PRPF8, PRPSAP2, PRR14L, PRR18, PRR5, PRRC2A, PRRT2, PRRT3, PRSS35, PRSS53, PRXL2B, PSAP, PSD2, PSENEN, PSIP1, PSMB10, PSMB2, PSMB7, PSMC2, PSMC3, PSMD1, PSMD11, PSMD13, PSMD6, PSME3IP1, PSMG3, PTCD3, PTK2, PTMS, PTP4A2, PTPDC1, PTPN11, PTPN14, PTPN9, PTPRN2, PTPRO, PTPRT, PTRHD1, PUM1, PURB, PWP1, PWWP2B, PXMP2, QDPR, QPCT, R3HCC1L, R3HDM2, RAB11FIP5, RAB15, RAB2B, RAB30, RAB33B, RAB39B, RAB3B, RAB40B, RAB40C, RAB6A, RAB9A, RABGAP1L, RABGGTB, RABIF, RAC1, RAD54L2, RALGAPA1, RALGAPB, RALY, RANBP2, RANBP3L, RAP1GDS1, RAP2B, RAPH1, RASEF, RASGEF1A, RASGRP1, RB1, RBBP4, RBFOX3, RBIS, RBM10, RBM12B, RBM45, RBM48, RBMXL1, RBP1, RCAN1, RCAN2, RCC2, RDH14, REEP3, RELN, REPS1, RET, RETREG2, RFTN2, RGL1, RGS4, RGS5, RHOT1, RICTOR, RILPL1, RIN1, RING1, RIOX2, RLIM, RMDN1, RNASE6, RNASEH1, RND1, RNF103, RNF11, RNF111, RNF138, RNF144A, RNF150, RNF157, RNF168, RNF169, RNF187, RNF20, RNF208, RNF227, RNF26, RNF34, RNF38, RNF41, RNF6, RORB, RPE, RPL10, RPL11, RPL15, RPL26, RPL27A, RPL29, RPL35A, RPL36A, RPL37, RPL38, RPL39, RPL4, RPL41, RPL7A, RPL8, RPN1, RPN2, RPP25L, RPRD1A, RPRD2, RPS14, RPS21, RPS27, RPS27L, RPS3A, RPSA, RPUSD2, RRAGA, RRAGC, RSBN1L, RSL1D1, RSPRY1, RSRC1, RTF1, RTKN, RTN3, RTN4IP1, RTP5, RUFY2, RUNDC1, RUSC1, RXFP1, RYBP, S100A1, S100A6, S1PR5, SACS, SAFB, SAFB2, SALL2, SAMD14, SAMD8, SAMTOR, SANBR, SAT2, SBF2, SCAF4, SCAI, SCAMP5, SCAND1, SCAND3, SCCPDH, SCG2, SCN1A, SCN2B, SCN3B, SCN4B, SCN5A, SCN9A, SCRG1, SCRN1, SCYL2, SDC2, SDC3, SDF2, SDHAF3, SDHD, SEC11C, SEC13, SEC24B, SECISBP2L, SELENBP1, SELENOH, SELENON, SEMA4F, SEMA6B, SEMA6D, SENP2, SENP5, SEPHS2, SEPTIN2, SERP2, SERPINA1, SERPINB8, SERPINB9, SERPING1, SESN3, SETD2, SETD3, SETD7, SEZ6L2, SF1, SFI1, SFXN5, SGSM1, SGTB, SH2D5, SH3BP5L, SH3RF2, SHANK2, SHC1, SHC4, SHISA6, SHISA7, SHISA9, SHTN1, SIGLEC10, SIGMAR1, SIK2, SIN3A, SIPA1L1, SKIC3, SLBP, SLC12A5, SLC12A6, SLC15A2, SLC16A14, SLC16A2, SLC16A4, SLC17A8, SLC22A24, SLC22A5, SLC25A18, SLC25A22, SLC25A33, SLC25A37, SLC25A4, SLC25A42, SLC25A46, SLC2A13, SLC30A5, SLC33A2, SLC35A5, SLC35B4, SLC35E1, SLC35F1, SLC35F3, SLC35F6, SLC36A4, SLC38A2, SLC38A3, SLC39A1, SLC39A6, SLC3A2, SLC43A2, SLC45A3, SLC49A4, SLC4A1AP, SLC60A1, SLC6A17, SLC6A5, SLC71A1, SLC7A1, SLC9A5, SLC9A6, SLC9A9, SLC9B2, SLF2, SLIT1, SLITRK1, SLMAP, SLX9, SMAD2, SMARCA5, SMARCAD1, SMARCC2, SMIM10L2A, SMIM13, SMIM15, SMIM20, SMIM26, SMIM45, SMIM5, SMNDC1, SMYD2, SNCG, SND1, SNF8, SNRK, SNRNP200, SNRNP48, SNRPG, SNTG1, SNX12, SNX2, SNX27, SOCS3, SOCS5, SOCS6, SOD1, SOHLH1, SON, SORCS2, SORCS3, SORT1, SOS1, SOWAHA, SOX2, SP1, SP3, SPACA6, SPATA2, SPIRE1, SPIRE2, SPOCK1, SPOPL, SPPL2A, SPPL3, SPRN, SPTBN2, SPTBN4, SQSTM1, SRFBP1, SRGAP3, SRP14, SRP19, SRP54, SRP72, SRP9, SRPK2, SRPRB, SRRM2, SRRM4, SRSF10, SSH2, SSNA1, SSR2, SSRP1, SST, SSTR1, SSX2IP, ST3GAL5, ST6GALNAC6, STAM, STAMBPL1, STARD4, STAU1, STEAP2, STIP1, STK32A, STK36, STMN1, STMN3, STRBP, STT3A, STUM, STX6, STX8, STXBP5L, STYX, SUCLA2, SUCLG1, SULF2, SULT1C4, SUMO2, SUMO3, SUN1, SUOX, SUPT4H1, SURF2, SUSD4, SV2A, SV2B, SVOP, SWI5, SYMPK, SYNC, SYNGAP1, SYNPO, SYT12, SYT16, SYT2, SYT3, SYTL5, TACC1, TADA1, TAF1, TAF13, TAF1D, TAF7, TAFA2, TAFA4, TALDO1, TAOK1, TAOK2, TAPT1, TATDN2, TBC1D12, TBC1D20, TBC1D31, TBC1D5, TBC1D9B, TBCA, TBCD, TBCEL, TBCK, TBK1, TBL1XR1, TBL3, TBR1, TCEA1, TCEAL3, TCEAL5, TCEAL7, TCEAL8, TCEAL9, TCERG1L, TCF4, TCF7L2, TCP11L1, TCTA, TEAD1, TENM2, TENM3, TET2, TET3, TEX261, TFDP2, TGFBR3L, TGOLN2, THAP10, THAP12, THAP2, THAP7, THBS2, THEMIS, THOP1, THUMPD3, TIAL1, TIAM1, TIGD2, TIMM17A, TIMM50, TKT, TLCD3B, TLCD4, TM9SF2, TMBIM6, TMCC1, TMED10, TMED4, TMEM100, TMEM108, TMEM121B, TMEM126B, TMEM130, TMEM132D, TMEM135, TMEM145, TMEM151B, TMEM164, TMEM170B, TMEM178B, TMEM181, TMEM183A, TMEM184B, TMEM184C, TMEM192, TMEM203, TMEM219, TMEM229B, TMEM235, TMEM237, TMEM256, TMEM267, TMEM268, TMEM39A, TMEM60, TMEM63B, TMEM63C, TMEM67, TMEM94, TMOD3, TMSB4X, TMTC1, TMX1, TMX3, TMX4, TNFRSF25, TNIK, TNIP1, TNKS, TNR, TNRC18, TOB2, TOMM20, TOMM40, TOMM7, TOP1, TOPBP1, TOR1AIP2, TOX, TP53INP1, TPGS2, TPM3, TPRKB, TPRN, TPT1, TRANK1, TRAP1, TRAPPC11, TRAPPC2B, TRAPPC2L, TRAPPC8, TRAPPC9, TRIM13, TRIM17, TRIM27, TRIM41, TRIM45, TRIM8, TRIP12, TRIQK, TRMT10B, TRMT9B, TRPM2, TRUB1, TSC1, TSC22D3, TSNARE1, TSPAN33, TSPAN5, TSPAN7, TSPYL2, TSPYL5, TSSC4, TTC21A, TTC3, TTC39C, TTC6, TUB, TUBA1A, TUBB, TUBB3, TUBB4B, TUFM, TWSG1, TXNRD1, UACA, UAP1, UBALD2, UBAP1, UBAP2, UBC, UBE2D2, UBE2E1, UBE2E3, UBE2H, UBE2L3, UBE2N, UBE2O, UBE2V2, UBE2Z, UBL5, UBP1, UBQLN1, UBR3, UBTD2, UBXN1, UBXN2B, UBXN4, UBXN6, UBXN7, UCHL1, UCK1, UCK2, UGGT1, UGP2, UHRF2, ULK1, UNC119B, UNC13B, UNC50, UNC5D, UPF2, UPP1, UQCRB, UQCRC2, UQCRFS1, UQCRH, UQCRQ, URB2, URM1, USF3, USP11, USP15, USP18, USP24, USP25, USP34, USP38, USP39, USP54, USP7, VAMP1, VAMP2, VBP1, VCP, VCPIP1, VDAC1, VDAC2, VIRMA, VKORC1L1, VLDLR, VMA21, VOPP1, VPS13A, VPS13B, VPS25, VPS26B, VPS39, VPS45, VPS52, VPS53, VPS72, VSTM2A, VSTM2B, VWA1, VWA3A, VWA7, VXN, WDR12, WDR19, WDR26, WDR43, WDR45B, WDR74, WDR82, WIPF2, WNK3, WNT7A, WRNIP1, WSB2, WSCD1, WWP1, XKR4, XPO7, XPOT, XRCC6, YARS1, YARS2, YIPF5, YME1L1, YOD1, YPEL2, YPEL4, YTHDF1, YTHDF2, YWHAG, ZBED8, ZBTB10, ZBTB18, ZBTB21, ZBTB34, ZBTB39, ZBTB4, ZBTB44, ZBTB7A, ZBTB7C, ZC3H18, ZC3H6, ZCCHC10, ZCCHC18, ZCCHC7, ZDHHC13, ZDHHC17, ZDHHC22, ZDHHC3, ZDHHC5, ZDHHC7, ZEB1, ZEB2, ZFP41, ZFP62, ZFP91, ZFPM2, ZFTA, ZFYVE27, ZFYVE28, ZFYVE9, ZHX1, ZHX3, ZIK1, ZKSCAN2, ZKSCAN4, ZKSCAN8, ZMAT1, ZMYM3, ZMYM4, ZNF134, ZNF136, ZNF148, ZNF219, ZNF236, ZNF24, ZNF248, ZNF254, ZNF26, ZNF267, ZNF281, ZNF318, ZNF32, ZNF322, ZNF329, ZNF33A, ZNF33B, ZNF358, ZNF365, ZNF382, ZNF383, ZNF385A, ZNF395, ZNF404, ZNF420, ZNF429, ZNF433, ZNF44, ZNF441, ZNF443, ZNF445, ZNF461, ZNF462, ZNF473, ZNF512B, ZNF518A, ZNF536, ZNF543, ZNF544, ZNF562, ZNF567, ZNF573, ZNF579, ZNF585A, ZNF605, ZNF606, ZNF607, ZNF616, ZNF623, ZNF627, ZNF646, ZNF654, ZNF662, ZNF674, ZNF675, ZNF678, ZNF7, ZNF71, ZNF717, ZNF721, ZNF724, ZNF738, ZNF740, ZNF75D, ZNF768, ZNF776, ZNF778, ZNF782, ZNF791, ZNF805, ZNF808, ZNF827, ZNF829, ZNF84, ZNRD2, ZRANB2, ZSCAN30, ZSWIM4, ZUP1, ZXDA
